Paper: PMC11303290
Gene lists read by software from the paper's tables and supplementary files (Rummagene). Names were converted to human gene symbols, whatever the organism studied; row order is not kept.

Column: Table3.docx-0-Gene
Genes (13): ADAMTS13, C3, CD46, CFB, CFH, CFHR1, CFHR2, CFHR3, CFHR4, CFHR5, CFI, CFP, DGKE
